Paper: PMC2912220
Gene lists read by software from the paper's tables and supplementary files (Rummagene). Names were converted to human gene symbols, whatever the organism studied; row order is not kept.

Column: v1.xml-Table_1-Alias
Genes (24): CCL5, FASLG, IL2RB, ITGA4, ITGAE, ITGAL, ITGAM, ITGAX, ITGB1, ITGB2, KLRC1, KLRC2, KLRC3, KLRD1, KLRK1, SELE, SELL, SLAMF1, SLAMF6, SLAMF7, TBX21, TNFRSF10B, TNFSF14, TNFSF8
